Paper: PMC3557462
Source: Rummagene, which extracts columns of genes from supplementary tables. Genes are given as human symbols even where the study used another organism, and not in the table's order.

Column: v1.xml-Table_1-Gene
Genes (19): ALK BARD1 CCND1 CHD5 DCC DDX4 DFFA DUSP12 HSD17B12 IL31RA LIN28B LMO1 NF1 PHOX2B PTPN11 PTPRD SLC24A3 TP53 UBE4B
